Gene lists read by software from the paper's tables and supplementary files (Rummagene). Names were converted to human gene symbols, whatever the organism studied; row order is not kept.

Genes (13): ATM BRCA1 BRCA2 CDC25A H2AX KAT5 NME1 PARP1 RAD17 RAD51 RAD9A TP53 XRCC3
Column: v1.xml-TABLE_I-Gene

Genes (12): ATM BRCA1 BRCA2 CDC25A H2AX NME1 PARP1 RAD17 RAD51 RAD9A TP53 XRCC3
Column: v1.xml-TABLE_II-Gene

Paper: PMC4064942
